Paper: PMC6079473
Source: Rummagene, which extracts columns of genes from supplementary tables. Genes are given as human symbols even where the study used another organism, and not in the table's order.

Column: JOBE2018-9241904.nxml--Predictor
Caption: and performance indicators of the proportional hazard models for mortality prediction are given in **Table 4**  Mortality hazard association with body measures and metabolic syndrome in NHANES IIIARIMSMS scoreMSx scoreWaistBPTGHDLGlu
Genes (5): ARIH1 HP HSD11B1 MTR TG
